Paper: PMC12799053
Gene lists read by software from the paper's tables and supplementary files (Rummagene). Names were converted to human gene symbols, whatever the organism studied; row order is not kept.

Column: v1.xml-Table_2-Overlapping_Genes
Genes (11): AIRE GEMIN6 VENTX CMTM2 GSTM5 SMAD9 ADAMTSL2 PRPH ZNF692 TTLL8 SKAP2

Column: v1.xml-Table_3-Overlapping_Genes
Genes (8): TBC1D22A ANKRD30B NR5A2 TRAM1L1 TMEM176A TNR ADGB AKR1E2

Column: v1.xml-Table_4-Overlapping_Genes
Genes (18): CDK16 INSM2 CFLAR MICB PACRG THADA SPATC1L TMEM176A STAC SLC6A15 UBE2L3 TRPC3 PPP3CA SRSF8 LYPD8 BOLL TBC1D22A NR5A2
